Paper: PMC12611156
Source: Rummagene, which extracts columns of genes from supplementary tables. Genes are given as human symbols even where the study used another organism, and not in the table's order.

Column: pone.0334459.s001.xls-S1_Table_Disulfidptosis_relate-disulfidptosis
Genes (10): OXSM, RPN1, LRPPRC, NCKAP1, SLC7A11, SLC3A2, NUBPL, NDUFA11, GYS1, NDUFS1

Column: pone.0334459.s005.xls-S5_Table_2352_module_genes_wit-x
Genes (2319): BHLHE41, CD48, CCND2, SLAMF7, PLAAT3, ZNF331, IL18RAP, SPRY2, PAN2, MDK, PRKACA, PTX3, FZD4, SPARC, VLDLR, ARHGEF3, SEC24D, FGL2, FNDC4, S100A4, CAPN6, CASD1, TRAF5, INVS, FAM174C, GIMAP4, NPR3, RGS10, TCAF1, MGAT2, PGM1, AVEN, ADAMTS1, RUNX1T1, NAP1L3, FZD7, CTSK, CCN5, SAMHD1, ECHDC3, TRIM22, EMILIN1, SULT1B1, PPP1CB, NME4, ZNF430, ADGRL4, YIPF1, FKBP2, FUT8, CAPN5, SERPINB9, SELL, KDM7A, ACKR1, VIM, PPBP, AIM2, GAS6, PALLD, ZFP36, ELMO1, CDK9, SUPT5H, JADE3, SMPD1, NAGLU, TSC22D3, RNF187, CDKN2C, RPL35A, RHOD, MEX3C, SQSTM1, CDH19, PLA2G12A, MAGED2, ZFP36L2, SELENOW, BCKDHA, IFNGR1, SET, NCK2, MRPS18B, SMAD7, SYNCRIP, FOXA1, BEX4, CCN2, KANK2, ITGAM, FAM131A, CYBRD1, S100A6, SPOCK2, CD36, SPAG16, DACT1, IFT122, ADAMTSL3, VCAN, PROCR, ATG9A, MPDU1, TACC1, RNF19A, IFRD2, ADRA2B, ATG13, SPINK1, KLF15, GFOD2, DMD, SLA, SELP, IGFBP5, ARL1, JADE1, IRAK3, NR2F2, FGFR1, SLC26A1, SLC39A14, CLSTN1, ABCC9, LST1, FAM8A1, TMEM33, MT4, FBXO31, B4GAT1, RNF126, SCRN1, INPP4A, CHAD, EOGT, MCM6, SLC2A8, ASB8, MMACHC, MLN, KLK2, RAB2A, ANKRD6, TNFRSF1B, TBCCD1, PAMR1, DDX39A, TPD52L1, MACF1, SURF1, TAGLN, SHLD2, PSENEN, SOX4, CRTAM, ANK3, MOCS2, LHFPL6, CD53, POGLUT2, GCLC, RBPJ, PDZRN3, ADGRG6, TNFAIP8, KDM8, PAPOLG, CD44, LMAN1, SLK, CYP4F11, DCN, RXRA, F2RL1, GPSM3, ARL4A, CFHR4, CRYBG1, ARHGAP10, NDRG3, COL4A1, STXBP1, TMEM243, UNC13B, POLI, RGS4, TIMELESS, TMEM97, DDHD2, MBIP, ADRA2A, MACROH2A1, CLEC4M, FRZB, TTF1, DUSP2, EXOSC4, SFRP1, CYP1B1, MANEA, ARF3, SEL1L3, LHFPL2, TNKS2, AKR1C1, RAD51, CCDC7, HSD17B12, ZNF576, ZNHIT6, SLC38A1, TMEM177, SLC17A5, LANCL1, CDC50B, SNAP29, FZD5, ADAMTS9, LRRC17, FOLR2, CHST4, WHR1, CDH1, ARHGDIB, ENAH, NOS1AP, NCF2, DAPK1, SLC43A3, LRP6, LSS, WDR1, OSBPL8, GSTP1, RASSF2, CEBPG, MSC, RGS5, PLD3, PIGK, R3HDM1, AKAP8L, RTN3, PLAU, SF3B1, DEPTOR, ELP6, SCCPDH, AGL, PFKP, AOPEP, CLEC16A, CSGALNACT1, SH3BGRL3, NFATC4, CD3D, SLC7A7, GNE, RARRES1, SCAMP1, TPST2, SOCS5, VAMP3, ENPP1, MXD3, RAB15, VTCN1, TYMS, RIT1, CXCL8, AGFG2, PSMB10, PDE1A, LEF1, CELF2, GOLIM4, SNAI2, TRPC1, SNRPB, AMPD3, KBTBD2, FAM184A, HMGN4, IBTK, TCEAL9, MUC6, ITGAV, NECTIN3, TIMP2, COL6A2, ADGRA3, CAMK2N1, TFAM, RCBTB2, WBP2, WWP1, WDR47, PPP1R12A, GCSH, APMAP, PRKAR1B, KDM5B, THUMPD1, ITM2A, NOTCH3, MYBL1, TMEM184B, THAP7, IDH3A, AP3M2, IDO1, METAP2, KHNYN, NFASC, LRRC32, SLC38A6, ABCA1, FMO2, ST3GAL1, STARD5, COLEC11, SIGIRR, TSPAN4, GLUD2, TRMT61A, FXYD5, KCNK5, FAT1, HARS1, MYBPC3, BTG3, PPWD1, S100A10, EML1, EVI2A, FAS, TPD52, GRK5, HCK, MDH2, CFAP69, WIPF1, PRR5, SLC25A46, FAM110B, TLR1, CEP15, SHMT2, DYNC1I2, DGKA, ADAMTS2, MXRA5, LY96, SCGN, TGFB1I1, TBXAS1, MRPS2, DHRS7, CTBS, ITM2C, FXYD6, VRK3, GDE1, IFT57, MS4A6A, SLC39A6, POP7, OSBPL3, KIF5A, ZNF652, CXCL6, CDK2AP2, DARS2, EIF4EBP1, NMRK1, RHBDF2, TLR4, SEPHS2, POLDIP2, PIEZO1, EMP2, BMAL2, KHDC4, MFGE8, RSL24D1, FOLH1, SLC39A8, DLG5, VSIG4, TRPS1, RPL12, MRPL2, FCER1G, SREBF2, DRG2, CERS4, POU2AF1, INTS7, ACTN4, YEATS2, MORC2, TXLNA, CD27, LAX1, DNAAF2, LPAR1, ZYX, NFKBIA, YARS1, TRAT1, ACTR5, PZP, FNBP1, NAMPT, ADRA1A, ADGRA2, RAI2, XYLB, SEPTIN4, MCFD2, NR2F6, PDE9A, CCL18, GOLGB1, HCN4, ARMCX1, TIMP1, AKR1B1, PTPN11, LMNA, SSPN, CD2, CRAT, CRP, ADRA1B, CASP8, DNMT3L, IL18, PDE4D, OGN, SEMA4G, DYNLT3, TJP2, KIF3B, SMYD2, EPB41L3, NFKBIB, CBLC, ECE1, FDX1, CD3E, PUS7, HDDC2, TMSB10, QPCT, TSPAN3, NNMT, AARS1, LIPG, XCL1, PLVAP, PSG1, LTB, GATA6, HLA-DPA1, ANTKMT, TGIF2, MED17, PEX5, SMARCD2, AKAP12, HMBS, CAVIN3, RIPK2, HBB, TGM5, NSA2, POLE2, BICC1, IL1RAP, MLST8, PTS, R3HDM2, PLA2G7, SIRT6, ATP6V0A1, BLTP3B, RAB25, NODAL, GTF2H1, MID1, TMEM214, KRCC1, PADI1, SULT1C2, RWDD2B, LYST, COL15A1, TRIM27, MDN1, LMCD1, SLC25A10, KCNMA1, CAV1, PFKM, SFRP5, DUSP1, DENND4A, RHOH, PDLIM3, LDHB, NHERF1, TUG1, MAPK1IP1L, ARHGEF2, TMEM185B, PRKAR2A, TBC1D8B, PHTF2, IL7R, PELI2, CRIP1, MLLT11, FCER1A, CIRBP, CROT, TRIB2, FSTL1, NME5, HSPB8, VRK2, CACFD1, CAVIN2, ZCCHC24, SMURF2, ICAM2, ADGRB3, CD163, AAK1, UCP2, PHF11, RBM12, IL10RA, PRKX, IGFALS, SLC12A2, SLC35D1, TPM2, RASA1, MTMR2, GPN3, NCKAP1L, GNA13, C1QBP, HLA-G, ACP5, PTPRM, TGFBI, SH3BP2, FPR1, PPAT, STMN2, IFT27, HSPA2, SRD5A2, AOAH, SLCO1A2, SLC1A4, OTULINL, LPCAT3, TTPA, BLNK, SKP2, MARCKSL1, PLA2G5, GSDME, RNASET2, CASP4, ARPC1B, TBPL1, CST3, FAM50B, LUM, ABCB6, SAMSN1, HEPH, MAX, VWF, UQCC1, STAG3, UCHL3, BPIFA1, ALDH1A3, CDK17, PIK3IP1, BCL11B, TESK2, RIPOR2, ZW10, DDIT4, ADORA3, PPP1R2, TGIF1, PLEKHA6, AGPAT2, CCNL2, ZCCHC14, TGFA, RORC, MNS1, PIM1, TBL1X, KCND3, WBP1L, RGCC, INTS1, AKAP13, ID3, PRKAG2, NLRP3, CEP104, AIF1, CYP26A1, HNRNPL, CBX1, PEX14, GZMH, PDGFD, DDX51, C2orf42, SDHAF3, MAPK12, ATP7B, NRBF2, ETF1, LYPLA2, ZNF195, LMOD1, COBL, CD72, LRRC2, MEGF9, MYRIP, DCAF6, JAK2, SOD3, TRPM4, ZDHHC17, CD24, S100A14, COL5A2, PNKP, SDCBP, CPOX, MFAP4, RET, SNF8, NADK, FUT4, PDP1, LXN, MCUR1, PUS3, PROM1, LDB2, TPM1, GET1, COASY, TPGS2, MVP, KHDRBS3, LGR4, ZIC1, SLC25A38, COL3A1, EIF3H, SEPTIN8, MICB, CCL2, GPRASP1, SKI, EPB41L2, PDS5A, PRPF18, SPRY1, SH3BGRL, DR1, GDF15, RHBDD3, MLF1, PIK3C2G, KLF11, RPL15, GSPT2, ITCH, FKBP4, LGALS2, KCTD9, LIN7C, RRAS, TBX3, CD1E, GNL3L, TOM1L1, BARD1, ABCA2, IGSF6, MYL9, DHX40, ABCD1, GPR65, ACVR2A, NELL2, COL14A1, GFPT2, LDOC1, ATRN, RFX2, CST7, OSTF1, SAR1B, ASAP1, LGALS1, TTLL12, BAMBI, AMOTL2, PELI1, PMM2, CD6, LAMC3, ARHGAP35, OGA, COL4A2, TCF21, FBLN5, OPA3, KYNU, RB1, MOCOS, TXN, CLIC2, C7, RPS6KB2, DOCK9, GMPR, ERO1B, LSM12, FLI1, ZNF236, VAMP5, RSRC2, NDST1, SNN, NDUFS1, RTL8C, UCHL5, PMP22, STK4, ZEB2, ARL6IP5, EVI5, MFNG, UBTD1, GATA4, ZBTB38, MCM3, KCTD20, GNG11, SGF29, SLC49A3, PKP2, CHP1, SLIT2, SLC5A6, PEG3, CLEC11A, TAOK3, PLEKHB1, AAMP, JAM3, NFIB, ADAMTS5, HLA-B, PHF20, MAPRE1, PCNT, NOCT, MPST, SLC35A3, ANOS1, RBM39, MSRB1, RCN1, IQGAP2, SLC39A9, RABEPK, MAP4K3, SLC25A22, FARP1, PRDM12, PRF1, MATCAP2, EDEM3, PEA15, PEX12, TUBB2A, CYTH2, TXNRD2, IL1RN, SAMD4A, CDC42SE1, RCOR3, RGS19, VEZF1, UBA3, ASB13, ZNF532, SFXN3, N4BP1, SORBS1, DCAKD, IP6K2, OGFOD2, TMEM131, PSMC3, CRYAB, PARP4, PDHX, ARMCX5, ITM2B, SYNGR1, BACE1, SLC26A2, METTL1, THBS2, KCNB1, CTSC, IL15, FBLN1, HIPK2, GYPC, CDHR5, ALG8, SLC20A2, TMEM106B, SLC23A2, SACS, DUSP10, LEPROTL1, CDK10, CLDN7, UBQLN2, CTBP2, SPP1, FCN1, RAP1GDS1, RNF123, TM4SF1, ALDOA, HKDC1, CSF2RB, TMEM53, KIFBP, LAMB1, BATF, CCL20, EDN1, LRIG1, OFD1, HECA, ZFC3H1, ADAP2, RFX5, CLEC7A, MMP15, SLCO4C1, SLC2A3, DENND5B, SPARCL1, GPRC5B, RAB9A, ZNF408, E2F4, LAMA2, ABCA5, DHRS2, GUCY1B1, MIEF1, LPAR2, MYH11, STRN3, HLA-DQA1, RASGRP1, CREBZF, MED16, CLIC1, EDEM1, HSPB1, SMPDL3A, ELOA, FBXO28, RND2, AK1, FCGR2B, PTCH1, PPP1R16B, ACYP1, IFT81, ZNF395, CYTIP, FARSA, PXDN, SPTLC2, PTPRC, CLPTM1, CD59, ATP9A, VARS1, MTMR11, SIGMAR1, LTBP2, NUDT6, PPP2R5C, OXCT2, MOCS1, HSPBAP1, YWHAZ, M6PR, TMED5, WARS1, RPL10A, NPC1L1, CD93, NID2, CALCA, ATP1B3, CD79A, ITK, VRK1, IPO4, MCTP1, RAB11FIP1, MEF2C, PIM2, LCP1, TPMT, PILRA, CCNL1, MGLL, SGK2, PGCKA1, LIF, AMFR, COX7A1, TM6SF1, OR7A5, SC5D, LAPTM5, PCMT1, RGS1, FZD6, UNC119B, IRF8, CLDN10, SLC25A1, DPP8, CNR2, ANKRD55, CYBA, MMP2, DOLPP1, CLMN, FAM168B, ADIRF, HNRNPH1, EPHB4, FAM107A, MTRR, UBFD1, HLA-A, ACKR3, DUSP7, SERINC5, SNAPC4, S100A13, PTH1R, KBTBD11, NPC2, CPA3, BAIAP2, POMGNT1, PLAA, FABP4, CD300A, MAN1A1, CRELD1, ARHGEF18, RGS2, MBD3, PRG2, MTFR1, PTPRE, JAM2, MYO7A, ZNF593, CD58, SLCO1B3, ARPC1A, ENPP2, CARHSP1, CCR7, CDKN2B, ABR, NUBP2, AVL9, GNPDA1, CDC7, PLTP, ITPR2, PFKFB3, CCND3, HDAC11, CRIM1, CD96, HEBP2, WLS, RFTN1, CENPU, DPYSL2, NNT, MIS18BP1, DYNLT1, BAK1, YES1, ITGB2, ADGRE5, POLD1, MOK, RNF34, STK11, CLIC4, MRPL11, HS3ST1, TSC22D1, F3, RDH11, DUT, HSPA9, TNFAIP2, PKD2, THSD7A, AHCY, JAK1, NAIP, MRPL19, DOCK10, TYROBP, PNISR, IL6, CPEB3, GNAO1, ACE2, ELP5, TEX30, ATF7IP2, TOPORS, MYDGF, ITSN1, MACO1, DNAJC1, MAP1LC3B, CHST11, EDNRA, CH25H, MTMR4, CHRNA2, ST3GAL6, DHODH, ELP1, PLSCR4, MICAL1, UBXN2B, MRPL48, PLAC8, PKM, TPM4, B3GAT3, TACO1, PRSS23, RNF128, ADD1, ALOX5AP, OARD1, COL5A1, TBC1D16, KDELR3, TUSC2, TMEM87A, MMP7, DYNLRB1, ISG20L2, UFL1, NAV3, FHL2, UBE2D4, USF2, MYO1D, PECAM1, CD3G, TMED1, SCPEP1, SH2D4A, CAD, PTPN13, LYN, LBH, DNAJB9, HLA-DOB, HCLS1, BLTP2, HLA-C, CYP4F3, CYP46A1, PTGDS, GPAA1, SLC30A10, SLC11A2, STK17B, CYP17A1, CPVL, STOML1, IL6R, GCH1, B4GALT1, RGL2, KRT23, PLA2G4A, KPNA4, ASAP3, FPR3, GBP2, SNX19, ZNF267, VIL1, EDNRB, SIL1, ELN, CLPX, PAPSS1, LAMC1, SMARCC2, MYO10, ANXA2, EIF3D, PIP4K2A, CREB3L2, RERE, COL1A2, STK39, NUBPL, RHOBTB1, TMEM134, AP1S2, C1QA, ANXA5, PITRM1, FDPS, CLN8, F13A1, RPL27A, FAM89B, MOSPD3, SUGP2, CTSH, BEX1, PDIA3, VPS13B, HLA-DMA, MCC, RAP2B, ZNF721, CCN1, LPAR6, SLC16A1, TCP10L, MGP, SASH3, EFHC1, PRKAB2, CFD, POLE, ITGB3BP, COL4A4, EFHD1, OGT, P2RY13, IREB2, ACACB, NBEA, DKK3, SFPQ, KCTD3, WDR19, SLC25A6, PPP1R1A, NCAM1, EPHB1, HLA-DRB4, CTDSP2, PLA2G2D, MTDH, HOPX, GPX7, NEBL, SALL1, FECH, LCP2, PFDN5, ADGRE2, MACROH2A2, EMP1, BCR, ANXA10, PLBD1, HYAL2, MITF, FANCC, MAFB, ENTPD7, FURIN, CCR1, LTBP1, TOX, SPINT2, B3GAT1, FASTK, RASL11B, SH3BP5, BTN3A1, RUNX3, MAPKAP1, RER1, FZD1, LOXL1, DSE, PLEK, PLP2, BGN, KIF1B, YIPF2, CTIF, CISH, ACVR2B, VAV2, SPON1, MAST3, CACNA1H, ITGB5, HEXIM1, RAB29, CCL21, HMGN2, PCBD1, LIMA1, IQGAP1, CLEC2D, SS18L1, C1orf54, ARL4C, ACTR2, SGCB, FAHD2A, ABHD18, CLEC2B, TEF, IGFLR1, CLU, CEP290, IMPDH1, SOCS6, OSMR, ACSS3, BET1, GPR183, GPNMB, RNF146, HK2, GPM6A, PRDM1, DHRS3, ART1, FUBP3, ABCC4, UBE2H, SNTB1, ANXA11, MMP19, CRCP, MYLK, PNMA1, ILRUN, SEMA3G, KCNS3, AR, TRAM2, ANGPT1, RPS27L, STK16, PLXNB1, MAP7D1, OMD, RAB33B, EIF3J, HACL2, YPEL5, CMPK1, VOPP1, PEX11A, GRTP1, CDC14B, TM2D1, YIF1A, ZNF83, DGCR2, NEDD9, MFAP3L, DYNC2LI1, HLA-DRA, HLA-F, ADD3, ACAT2, EGR3, ANKS1A, PPID, MS4A4A, MCCC2, TIE1, NPLOC4, BCKDHB, MAP1B, GALR3, IQSEC1, EZR, LPIN1, TRAPPC9, GMNN, MET, RBFA, GGH, SLC35D2, ODF1, IKZF1, VEGFC, DIMT1, PBXIP1, ADCY7, SYK, BASP1, OVGP1, SUN1, APOBEC3B, EHD4, ACACA, LSR, RAB8B, LMO2, ARL4D, PNPLA4, DHX32, CD74, CCNG2, ASPN, NPL, PDGFRA, SRPX2, MME, PRR16, ELOVL6, ISOC2, NOP14, DCK, IGBP1, LONP1, C1QB, CTDSPL, ZNF512B, GALE, SAP30BP, GSN, R3HDM4, PCYT2, APBB2, SLC66A2, HNRNPA0, CD69, HIVEP1, LPL, LZTFL1, ANXA4, DPYD, PYCARD, CD200, CERS6, GALNT7, KCNE4, PARVA, FKBP14, TRAPPC10, FOXF1, TCF4, GMFG, LRP1, ACP2, VCL, ERLIN2, SMCHD1, PKMYT1, PTPRD, CAAP1, VAMP1, TPSAB1, IGFBP7, THEM6, PMEPA1, EFEMP1, MRPS27, ZDHHC7, COA7, GRN, RAP1B, LGMN, MXRA7, RHBDF1, ATXN7, PPP1CC, KCNJ16, LTC4S, KRT19, SHANK2, GUCY1A1, ID4, SFXN1, HGF, ATG4A, CBLB, KCNN2, GALK1, F2R, ITGBL1, NR5A2, LY86, HIBCH, KAT6B, DESI1, TOLLIP, MPC2, SLC15A3, FMOD, KLHDC10, ARHGAP25, UGCG, CXCL1, STK38L, ASAH1, HNRNPH3, PDE4A, MOXD1, CLPB, CPE, CDH6, ARFIP2, TMEM50A, COQ8A, PLA2G4C, AXL, PID1, GPHN, RCAN2, TMEM100, CHUK, NFE2L3, TBC1D9, CBR4, NUTF2, ATMIN, SLC1A5, SLC22A17, ARGLU1, PEX13, NSDHL, CRISPLD2, SLC1A1, AMPD1, GATD3, LIPA, YWHAE, NPM1, NACC2, DOCK2, TMEM204, XPO1, VPS9D1, CRIP2, SPHK2, TLN2, HYAL1, ATP8A1, NSMAF, PIK3R3, UTP25, AMACR, ZC2HC1A, MTCL1, TPBG, HNF4A, DBT, PRDX4, MAP3K6, PLCXD1, RFNG, ANK2, TUSC3, FUS, PLEKHF1, ANXA13, ME2, PPP2R3C, IGFBP2, RAN, CXCR4, CFAP410, SLC30A1, PRPF40A, GUCA2B, SLC17A9, CDKN1C, NMT2, NTS, IGFBP6, TLE4, MSMO1, CASP1, MAPK10, SPINT1, SEPTIN7, DRAM1, H2AZ2, THBS1, CDC42EP3, ANKRD36B, MAGT1, ZC2HC1C, IP6K1, HNF1A, CBFB, SAP30, THY1, TNFSF14, PTEN, APOL3, ANXA3, LACTB2, ERP44, HLA-DPB1, SEMA5A, CRTAP, EVI2B, SLC31A1, GOLGA5, IGF2BP2, LARP4, WSB1, LIAS, CHD7, SLITRK3, UBE2G1, SLC19A1, ACBD4, BAHD1, PPP1R10, TSC2, MCUB, WDR18, CSTF3, RAPGEF5, FAIM, FOXO3, COL1A1, TRAPPC2, SLC46A3, GLIPR1, ATP8B4, MTG1, CD8A, PLXDC2, GYG1, GNG12, PTPN22, CXCL9, LCK, WDR55, AVPR1B, IMPA2, RPH3AL, ZEB1, MXRA8, SLC22A3, WWTR1, PTPN12, TRIB3, ADCY1, DIPK1A, FILIP1L, MFF, CD247, MAS1, CNN2, HTR2B, EPHA3, SKAP2, MYO5A, GPER1, PTGIS, CAPRIN1, GLT8D2, UAP1, FGFR2, PEX3, ERBB2, SEC63, MRPS18A, FCMR, S100A11, EDEM2, STIMATE, PPP2R2B, DDX17, CYP2D6, DPYSL3, LPP, STAT4, IL32, PTPN3, ARPC2, ELF1, EMP3, SERPINE2, MYOM2, GPR37, HMGB2, FOXA2, POGK, ENOSF1, OPLAH, MTCH2, GABRP, RAB14, STEAP1, EPOR, MAOA, S100PBP, NEDD4L, HNRNPA1, BNIP3L, SEC24A, CDH5, CREB3, RNASE1, RGL1, FAM111A, DHCR7, RAB31, ZNF358, BLCAP, SHC2, HEG1, NCOR1, AEBP1, ISG20, AQP1, SMC1A, SEPTIN6, ADGRG2, P2RY14, CNNM3, NDN, FCN2, ABCE1, PCCA, PHKG2, RIOX1, CXCL12, CDC37L1, APOLD1, KLF4, TSPO2, TMEM222, STX12, PAIP2B, CCDC102B, MAT2A, BDKRB2, TMSB4X, WNT6, POLD2, CHSY1, GJD2, FBN1, MCTS1, GPC4, THPO, GAREM1, PHLDA2, ARHGEF12, SWAP70, HSD17B7, SOX17, PTPRN2, CPED1, PHLPP1, HLA-DQB1, HMGN5, RPL8, HNRNPA3, APOD, PDK3, FAM13B, ELK3, ZNF507, MRPL12, SOX9, YWHAH, ATG2A, CFTR, DAAM1, ENTPD1, GJB4, SLC9A8, MAN2A1, TMEM41B, HIGD1A, CCL5, KLHL2, MFN2, CAVIN1, AMHR2, IGLL1, CAMK1, PDCD2, KIT, TTPAL, EPCAM, N4BP2L2, KRT7, FHL1, MAN1A2, GPR171, RBMS1, GLRX, SLCO2A1, LHX3, APBB1IP, ACSL4, CCS, GOLM1, CYP2C18, RRAGD, SP110, BMP5, BMAL1, STC1, SLC16A10, CLDND1, THBD, BLVRA, PLN, ISLR, PTGER4, EXPH5, PACSIN3, MAP2K1, KLF2, ADAMTS13, ITGA1, GEM, RRBP1, RPN2, AASDHPPT, HBS1L, LIPT1, IGHMBP2, ECSIT, HNRNPDL, NCOA3, SLC13A3, AKT3, ARHGAP45, THOP1, CERS2, RBM14, GALC, EGLN3, CCDC69, RSAD1, SLAMF1, AZI2, WIPI2, PTGER2, ARMCX2, VNN2, DAB2, DEXI, CHORDC1, ZSCAN18, GSTM3, CHRDL1, RPGR, SVEP1, PGAP6, ADRB2, DGLUCY, AOC3, SMO, TCEAL1, PRKCD, BBOX1, SEMA4D, DESI2, ITGA9, IFNAR1, TUBB6, ZBED5, PPT1, MYH10, TACSTD2, RBP1, IFI16, WASHC2C, SRP72, NIBAN1, ABCG2, MVK, RMDN1, DHCR24, ADGRG1, PSAT1, ODR4, IGSF3, RFC5, HOXB2, LMAN2, TNFRSF12A, SLC1A2, C2CD2, MRPL4, TXNIP, HLA-E, SLC67A2, CHPF, PNPLA6, IL17RC, CCR2, KIF22, FABP5, ENTR1, MYOF, JAG1, ADAM19, PDZK1IP1, ADM, C1orf56, CRLF3, GZMK, TIMM17A, TMEM38B, COL6A3, KLF6, PRKCB, FGF13, HOOK1, EPS8, DYSF, B9D1, GAA, DERL2, POLR3B, HAND2, DUSP4, CYP2C19, SLC6A16, GPI, SRPRA, ESRRA, SUSD6, FUT6, SERPINH1, PCMTD2, GPR88, CA5B, DCAF11, NIPSNAP2, MDFIC, CAPG, DNAH6, PXDC1, FXYD2, FYB1, RHBG, DTX4, ADAMTSL2, LONRF3, EFEMP2, FIBP, TRMT5, IMPA1, FSTL3, ZNF266, RGS14, MGAT4B, ROBO1, GBE1, AGPAT5, PANK3, SCG5, AREG, CHST15, TUBA1A, MTO1, OSBPL1A, BRCA1, SPR, PEAK1, ASB9, HSD17B14, CAP1, RXYLT1, FNBP4, FCGR2A, ATG14, AGPAT3, MSR1, STX3, SOBP, ACADS, GM2A, POLR2E, ARPC5, AKAP1, RUNDC3B, MAFF, MLEC, DIRAS3, SLC8B1, NUP88, MYLIP, IST1, GPR137B, CD52, C5AR1, XYLT1, SEC23A, LTBP4, DGCR6L, LY75, MARCKS, JRKL, CSRNP2, GRK6, PRLR, CD84, COL4A5, PSD4, CUX2, RRP12, RAD54L2, LITAF, CCL4, RALGDS, COL21A1, KDM4B, ACADSB, TGFBR2, CEP68, CXCR6, ABHD8, RELB, MINDY1, PSMD5, HOMER1, ABCG1, PLAGL1, SLC38A10, GIMAP6, COL16A1, ANKRD46, KAT2B, PPARA, KDM3A, CRYZL1, KDSR, STAG2, PDLIM1, DCPH1, ISOC1, STX7, IGFBP3, LRP5, LSP1, TPST1, GPR27, HMGN1, GZMB, ZDHHC14, ENDOD1, LARGE1, SNRK, NAP1L1, ARMCX6, PLS3, BTG2, SPSB3, PSIP1, SMAD6, SRGN, CSNK1D, SULT1E1, GALK2, JCHAIN, CACNG4, RIN2, PPM1H, GRINA, KCTD12, GPD1L, MAP9, CEP43, RABGAP1L, TAAR5, IER5, ALOX5, ROGDI, AKR1B10, UBE4B, FCHSD2, LGALS4, HLA-DMB, LYZ, CLEC10A, SLC5A1, H1-0, HMGXB4, TASOR, GGT5, MEAF6, PHKA2, WFDC1, SLC25A24, TNFRSF17, BMP2, SCAP, EIF3E, CDC50A, FAXDC2, LDHC, EPHA1, CCL19, IER3, PPIB, MON1B, CALCRL, CAV2, BEX3, NXT1, FZR1, PSMG1, JADE2, OLFML1, RNASE6, BANK1, SHROOM2, PLIN1, DMTF1, MICALL2, MPRIP, SGCA, ZNF304, FXN, RUFY2, RBM12B, TFF3, CES3, CAP2, TFB2M, PARP8, ADA2, TNFRSF21, ACP6, ACTA2, AVPR1A, RMND1, BICD2, TENT5C, EMC9, PODXL, HLCS, NDRG1, PRELP, PELO, PAPSS2, OLFML3, SLC43A1, AHNAK, NRTN, F8, FERMT1, FBXW2, SRPX, EMCN, HAO2, PTPRF, PROX1, DNAJC3, UGDH, TIMP3, TNFAIP3, TSPAN8, PLPP2, CD28, SEC61A2, COL6A1, EXT1, SLC2A10, FOXJ3, RAC2, VCAM1, SLC1A3, ANGPTL2, ARMC6, CKAP2, GPC3, CARMIL1, APOBEC3F, C3AR1, IMPDH2, H6PD, KLHDC2, UGGT1, SGCE, CPPED1, PCYT1A, RAD17, ABLIM3, MINPP1, MMRN1, GREB1L, ARHGEF6, KLRB1, PDE4B, MCAM, CAMK2B, PGLYRP4, ARSF, C14orf132, CEBPA, FOXC1, TXNRD1, SNX2, OXCT1, MBNL3, HCFC1R1, SH2B3, FBLN2, SIAH2, MOGS, HDGFL3, RERGL, AGAP1, BCL2A1, TCEA2, ANKRD36, SLC6A13, MTHFD2, ARID5B, PDGFC, CDH11, TIPARP, GPD1, MYH9, LGALS9, CCDC68, PRUNE1, CXCL10, PPFIA1, TRAP1, MIS12, TFEC, GYG2, CHRNA4, MLYCD, INPP5D, SPRR1A, EI24, APOBEC3G, ST3GAL5, PAM, NR1H3, PYROXD1, AQP3, NEK7, TIMM10, RACGAP1, ARHGEF10L, CCT6B, GAS1, SNRPD2, PRRG4, SH3YL1, PDGFRB, GJA1, HACD3, SYT17, SFT2D2, ANXA1, RASGRP3, PREB, OSBP, TPSB2, TIMM13, CD19, TNPO2, PDLIM2, ZFPM2, CLDN15, SLC4A7, PCOLCE2, AMMECR1, HSPB2, ABCC1, LPXN, ATG2B, NRP1, PRKAR2B, PGBD5, DUSP5, GRPEL1, IDH2, C1QTNF1, UNC93A, APOOL, SMG5, CRK, ZKSCAN5, SPCS2, LY9, CORO1A, GFRA1, MNDA, DPT, HK1, POLRMT, ENG, MTHFD2L, DEFB1, FLNA, FEZ1, IGF1, SEC24B, GZMA, TARS1, ACOT9, PPIF, PEX6, METTL3, LRIF1, AGRN, SEC14L1, DMXL2, IDH1, IDE, PTPRCAP, PIGV, PPP1R3C, ATF5, TCF12, METTL9, PLAT, LGALS3, CD37, LGALS3BP, PGPEP1, KIF2A, CTSS, ADNP, THEMIS2, PDE4DIP, VKORC1, DEPP1, TNFSF13, MERTK, PLXNC1, MZB1, INHBC, SINHCAF, CLIP3, SPTSSA, GOLGA4, OXSM, CAPN2, SLC28A1, PRKCH, RAB1B, SLC5A5, CSF1R, EBP, TJP1, PPDPF, CLUH, CCL23

Column: pone.0334459.s006.xls-S6_Table_809_DEGs_related_to_d-x
Genes (803): SLC38A1, SLC39A14, ATP7B, SPON1, IQGAP1, MCUB, ACACB, GIMAP6, AQP3, IGLL1, YWHAZ, COLEC11, CCND3, RGS2, SLC11A2, TPST2, TPSB2, TMEM243, STK17B, COL1A1, GNE, PIK3IP1, SPOCK2, CYP2C19, S100A10, GSN, ENG, CDH19, EDNRB, HEPH, ADAMTS1, LDHB, TRAF5, CFHR4, SPTSSA, PDGFRA, LZTFL1, GZMA, RNASE6, ADAMTS5, GALK1, LACTB2, PEA15, ABCC9, CAVIN2, TMEM106B, PID1, TNFAIP3, GATA6, LGALS1, CCDC69, CCND2, ST3GAL6, SALL1, LAPTM5, ITGA1, PLXDC2, CSF1R, LRIF1, BICC1, GGH, CISH, SLITRK3, CD24, CD79A, RRAGD, F3, ASB13, THSD7A, HLA-F, DEPP1, FBLN5, GUCY1A1, CCL5, COQ8A, PLAT, RHOD, TSPAN8, MLLT11, GJA1, KDM4B, UBFD1, TIMP1, MBNL3, PFKFB3, MICALL2, SLC12A2, KCNN2, BCKDHB, XCL1, CRYAB, MS4A4A, LDOC1, PDGFRB, ATF5, SH3BP5, CCN1, TBC1D8B, STK39, KRT19, HTR2B, ANXA13, EVI2B, COL4A2, CLSTN1, RAI2, CD27, IL18, TNFAIP8, NPC1L1, GPRC5B, CDHR5, EFHD1, ZNF331, YIPF1, TXNIP, OPLAH, RGCC, SLC2A10, CDK2AP2, KLF2, CTSS, ATG2B, PROM1, MME, NCK2, TRIB3, HSPA2, DOCK10, LY75, TRIM22, ID3, MTHFD2, FCN2, ALOX5AP, NEDD4L, BLVRA, NOP14, SLC43A3, TCEA2, FMOD, FHL2, VTCN1, MAFF, CCN2, CD93, ARMCX1, CLDN15, PROX1, LGALS2, TRAPPC9, COL5A2, FBXO28, CELF2, PRKCH, CCDC102B, ITGAV, SYT17, PDGFD, IBTK, RCAN2, TCEAL9, ID4, UNC119B, FSTL1, CPEB3, VAMP5, GPR171, TSPAN4, PIM1, ANXA2, IMPA2, SLCO1B3, KLHL2, EDEM3, ANK2, IL17RC, C1QB, CCL19, GYPC, CRYZL1, SLCO2A1, HMGN4, TNFAIP2, MARCKS, EMCN, STK11, HAO2, S100A6, FAM111A, EDEM1, GPER1, COL6A1, MZB1, RGS1, IGSF3, DNAJB9, SNTB1, P2RY13, HLA-DMB, EPHA3, FCER1G, CLEC2B, SH3BGRL, EZR, SMAD7, F13A1, DACT1, ANKRD36B, RASSF2, STARD5, CRIM1, CHST15, PRKX, EMP3, MYO10, NTS, DNAJC3, NPC2, HLA-DPB1, ABCC4, COL1A2, PLA2G4C, SPRY1, ZFP36L2, IFT57, SDHAF3, PLXNC1, EPCAM, UGCG, CTSK, ANGPTL2, CXCL10, RASGRP1, CHSY1, FLNA, SLCO4C1, ELK3, C5AR1, SPARCL1, POU2AF1, DCN, ANXA10, ABCE1, SLC1A3, KBTBD11, PPT1, DMD, ADGRE5, NR5A2, GAS1, TNFRSF21, CPVL, FOXA1, ISOC2, FZD1, CD2, NECTIN3, AXL, ITGB2, MUC6, S100A4, UBE2D4, ITGB3BP, CAPN2, ZCCHC24, MCFD2, SLC1A1, CD44, COL3A1, NRTN, NAP1L1, TMEM204, MID1, CYBA, MGP, VWF, MAP2K1, UGDH, APOL3, VCAN, MFAP4, C7, TUBB6, AHNAK, DAB2, TMSB4X, PIP4K2A, SLC30A1, ENPP1, SPARC, CTBS, RARRES1, IGFBP2, COX7A1, SEPTIN6, FAXDC2, FXYD5, ECHDC3, MAN1A1, SH3YL1, DTX4, RRP12, IGFBP7, MCTP1, IER3, VSIG4, SNAI2, BTN3A1, MTHFD2L, ANK3, ACVR2B, CAP2, MMP7, CCL21, LYZ, GFPT2, GLIPR1, ACTA2, CXCR6, GPM6A, CYTH2, SPINT2, CORO1A, CPA3, GYG2, S100A14, EVI2A, SINHCAF, BAMBI, LIPG, BNIP3L, ITGBL1, STMN2, GRK5, HLA-DRB4, SULT1C2, HMGB2, TCF21, MEF2C, TAGLN, NEDD9, RGS4, ARL4D, ENDOD1, FBLN1, ACAT2, LAMC1, GLUD2, CLDN10, CYTIP, TBC1D16, SLC16A10, KCNJ16, ZNF236, SELL, MMP19, ASAP1, IFNAR1, TIMP3, SLC9A8, DUSP10, CH25H, TSC22D3, PPARA, STEAP1, MDK, FAIM, SVEP1, FZD6, CSGALNACT1, THBD, RAB11FIP1, LBH, ADGRA3, ADGRG1, ACE2, MS4A6A, NRBF2, MYH10, CACFD1, FLI1, CCR7, CHST4, FGL2, ATP8B4, CYBRD1, PHF11, POLD2, HBB, PPP1R1A, CXCL6, AKR1B1, BCL11B, DPYSL2, DPT, KCTD12, ARHGEF6, AEBP1, TPM1, HLA-G, IGFLR1, SERPINE2, TMEM100, CAV2, C14orf132, CFTR, FABP5, SOX9, GSPT2, EPB41L2, RNASET2, OLFML3, FNDC4, IGF1, TM4SF1, ANXA4, POMGNT1, MINPP1, CYP1B1, CLEC7A, PDZRN3, VIL1, CRYBG1, CDKN1C, PLAGL1, MATCAP2, CLEC11A, CD52, MRPS18B, SGCB, HLA-B, SERPINB9, TGFBR2, PCOLCE2, FBN1, C1orf54, CASP1, TYMS, TPM2, GOLIM4, FZD7, FABP4, COL14A1, CDH1, ACSL4, TNFSF14, TIPARP, CRP, CRISPLD2, PSAT1, COL16A1, KRT23, FOXO3, ADM, LOXL1, PTPRC, KDSR, AIF1, JAG1, MYOF, IL10RA, SLC22A3, GMFG, ANXA1, TGFB1I1, ARHGAP25, ANXA3, MMACHC, APOLD1, NAV3, SFRP5, ACADSB, GSTP1, MCC, CD3D, TPST1, OLFML1, CCL4, COL15A1, ZNF83, LIPA, FCGR2A, SCRN1, PDIA3, NNMT, RAPGEF5, ALOX5, FAM50B, MON1B, ENPP2, SRPX, ARHGDIB, FZD5, WBP2, ZFP36, TNFRSF12A, DEFB1, ADAMTSL2, AGPAT5, LY96, RAB31, AKAP1, IGFBP6, LONRF3, EMILIN1, SOCS6, LRIG1, LTBP2, CXCL8, C1QA, ACKR3, MMP2, EPOR, MYRIP, FXYD2, CXCL9, SMURF2, PPP1R3C, ARL4C, APOBEC3G, FANCC, CXCL12, VEGFC, DHRS2, HKDC1, FAT1, PRKCB, MOCOS, VAMP1, CXCR4, HGF, LXN, ISG20, GEM, WIPF1, KRT7, DNAAF2, TMSB10, ACADS, LPAR6, SLC1A4, GMNN, SOX4, HSPB8, CEP68, CD58, TBC1D9, DHODH, FUBP3, LAMB1, SERINC5, TCF4, ZEB2, ZCCHC14, ZFPM2, RBP1, CAV1, LGALS3, PLVAP, TPSAB1, HLA-A, ARHGEF3, TNFRSF17, PLPP2, MXRA7, TYROBP, SPINK1, HLA-DQB1, IER5, GPC4, HLA-DRA, ASPN, ITK, PTGIS, CRIP1, DPYSL3, BTG2, THOP1, CUX2, LGALS3BP, RUNX3, HS3ST1, COL4A1, SLC5A6, PMP22, IDH2, RAB33B, CD163, TMEM97, AVPR1A, RHBDF1, CCL20, PDE4D, LUM, LCP2, PGCKA1, THBS2, CD37, PRELP, CD69, LEF1, CD53, MCUR1, BASP1, TMEM53, WWTR1, IFI16, CDC42EP3, AKR1B10, ADIRF, HLA-DPA1, MTRR, BBOX1, ENAH, NDST1, DKK3, SMCHD1, ARID5B, CYP4F3, CD74, LAMA2, DUSP5, MCM6, CAVIN1, KLF4, FMO2, BMAL1, F2R, EMP1, SRGN, LRRC17, FRZB, GZMK, GSTM3, IL1RN, FKBP14, LHFPL6, MOXD1, GIMAP4, NIBAN1, TPM4, IRAK3, TRAM2, SEL1L3, TLN2, TACSTD2, MYL9, EIF4EBP1, GPR183, NACC2, ADA2, CYP2D6, BGN, PDE4B, IL32, ACKR1, CHUK, MFAP3L, S100A11, PECAM1, CXCL1, PLA2G7, PTGDS, PDLIM3, PEG3, EXPH5, GDF15, LAMC3, BEX4, HLA-DMA, RAB15, PZP, CFD, FCER1A, MAGT1, CCL2, ABLIM3, SEC61A2, PODXL, GPHN, ABCG1, PALLD, AR, ATP1B3, ITM2A, ABCA5, PAIP2B, PTPRF, DOCK2, RAC2, EPHB1, SP110, VIM, AGL, PAM, LGR4, CD8A, KDM8, KLF6, ADD3, BLTP2, TTPAL, NDN, TACC1, TRAT1, HEG1, HOPX, MANEA, MTMR4, ARL6IP5, ADGRG6, UNC93A, TTPA, RAB25, EFEMP1, NFASC, NPL, SLA, PYCARD, RNASE1, LGALS4, CLIC1, COL6A2, AREG, BEX3, THBS1, MAFB, SWAP70, DDIT4, SAMSN1, ROBO1, EPB41L3, HDGFL3, TGFBI, PROCR, IGF2BP2, AGFG2, GPC3, LCK, SPP1, ADRA1A, NADK, COL5A1, GNAO1, HLA-DQA1, JCHAIN, MLEC, PTGER4, LSS, GPR88, FGFR2, SEC24D, TUSC3, VCAM1, GOLGA4, KIF1B, UCP2, DCK, WBP1L, PTPN13, SCPEP1, KLRB1, FSTL3, PTX3, IL7R, FILIP1L, GABRP, LTB, TRPM4, GOLM1, SLC31A1, HK1, DYNLRB1, CTSC, PACSIN3, CDC50B, PTPN3, CD59, AQP1, SGK2, IL1RAP, SLIT2, GPNMB, CPE, TUBA1A, IGFALS, CYP26A1, HLA-C, H6PD, PFKM, CD48, MTFR1, PDZK1IP1, CACNA1H, SGCE, CLEC4M, HCLS1, PDE1A, ABCA1, SHMT2, COL6A3, PARP8
